Source: Rummagene, which extracts columns of genes from supplementary tables. Genes are given as human symbols even where the study used another organism, and not in the table's order.

Genes (28): ACSL1, ALDH2, ALDOA, ATP5F1C, BDH1, CKM, CPT1B, DLAT, DPP7, ETFA, GOT1, GOT2, HSPA8, IDH2, MAOA, MYH7, NDUFA5, NDUFV1, NNT, OGDH, PGK1, PYGM, SDHC, SLC25A11, SPTAN1, TRIM72, VCL, VIM
Column: v1.xml-Table_2-SYMBOL

Paper: PMC4075482
